Paper: PMC9901461
Gene lists read by software from the paper's tables and supplementary files (Rummagene). Names were converted to human gene symbols, whatever the organism studied; row order is not kept.

Column: pgpm-16-81.nxml--Gene; pgpm-16-81.nxml--Genes
Caption: with an interpretive copy-number variant. One infant (NO.16) had both pathogenic SNV/Indel and CNV (**Table 3**)  Variant and Genetic Spectrum of Positive Patients in Our CohortTYRChr: 11G6PDSLC22A5Chr: 5PAHChr: 12HBA2SCN8APTSNM_078480: c.541G>A (p.E181K)NM_000527: c.81C>G (p.C27W)MTM1SLC25A13—NM_000202: c.-140C>TNM_018368: c.722T>C (p. I241T)Chr: 6NM_000166: c.565G>A (p.V189I)NM_032108: c.1976C>T (p.A659V)MSNCYP21A2CYBBCOLAA1ACADSARXSOX2KCNQ2FGFR3COL1A2COL7A1GLDCChr: 9NM_003482: c.1087G>C (p.E363Q)
Genes (20): SOX2 SCN8A G6PD TYR SLC22A5 COL1A2 CYBB PTS MSN COL7A1 MTM1 KCNQ2 GLDC CYP21A2 PAH SLC25A13 ACADS FGFR3 ARX HBA2
